Source: Rummagene, which extracts columns of genes from supplementary tables. Genes are given as human symbols even where the study used another organism, and not in the table's order.

Genes (15): CHD2, MEPCE, FLYWCH2, GLYR1, MAPK1, BAG3, MARCKS, SUPT6H, CHD4, RRM2, TOR1AIP1, NCBP1, NOP56, PHLDB2, TACC2
Column: 41416_2022_1973_MOESM3_ESM.docx-0-Protein_name
Caption: network initiated by FGFRs in RMS559 cells, we used phosphoproteomics. RMS559 cells treated with FGF**1**  Table S1

Genes (9): JAM3, WASL, MAPK1, DDR2, MEGF10, FGFR4, CTNND1, VANGL2, EGFR
Column: 41416_2022_Article_1973.nxml--Protein_name
Caption: network initiated by FGFRs in RMS559 cells, we used phosphoproteomics. RMS559 cells treated with FGF**1**  Tyrosine phosphorylation sites downstream of FGFR4 V550L in RMS559 cells identified by phosphoproteomicsMEK1SrcCSFRArgEGFRFGFR4

Paper: PMC9681859
